Gene lists read by software from the paper's tables and supplementary files (Rummagene). Names were converted to human gene symbols, whatever the organism studied; row order is not kept.

Genes (26): SLC2A1 MGAM SLC9A3 SLC5A2 PROM1 CDX2 KLF4 SI BMI1 SLC5A1 SLC2A2 SLC2A5 LCT SLC26A3 HES1 MUC2 FABP2 SOX9 SLC4A4 OLFM4 ATOH1 AQP7 LGR5 ASCL2 CHGA MSI1
Column: main.nxml--Gene
Caption: manufacturer’s protocol. The primers used for qRT-PCR in the current study are listed in **Table 1**  Primer Sequences18sATOH1HNF1bNOTCHSOX9KLF4NEUG3HES1NHE3DRAVILLINAQP7NBC1AE2ATPβ1ATPα1MGAMLACSIAPFABP2CHGALGR5BMI1ASCL2OLFM4PROM1MSI1CDX2MUC2LYSOSGLT1SGLT2GLUT1GLUT2GLUT5ENaCαENaCβ

Paper: PMC8479479
